Paper: PMC12150501
Source: Rummagene, which extracts columns of genes from supplementary tables. Genes are given as human symbols even where the study used another organism, and not in the table's order.

Column: 11689_2025_9620_MOESM1_ESM.xlsx-TableS12_Neurodev_SNP_variants-Unnamed_2
Genes (15): ARHGEF3 CDH13 CSMD1 DNAH14 GPR139 IQGAP2 MEI4 PAPPA2 PDE4B SCYGR1 SDK1 STIP1 TULP2 USP24 XKR6
